Paper: PMC10835292
Gene lists read by software from the paper's tables and supplementary files (Rummagene). Names were converted to human gene symbols, whatever the organism studied; row order is not kept.

Column: main.nxml-Table_1-gene
Genes (5): CORO1A CSF1R CTSH NFE2L3 SLC16A10
